Paper: PMC10888845
Gene lists read by software from the paper's tables and supplementary files (Rummagene). Names were converted to human gene symbols, whatever the organism studied; row order is not kept.

Column: media-1.xlsx-Extensions-Chen_et_al_2020_human
Genes (26): B4GAT1, C1GALT1, C1QTNF1, CD59, DNAJB11, FKRP, FUT1, GBGT1, GFRA2, GNS, GREM1, INHBE, LAMB2, NAGA, P4HA2, PAPPA, PRSS23, PTGS2, RTN4RL2, ST3GAL4, ST8SIA2, TLL2, TPST2, VSTM2L, WNT3, WNT5A

Column: media-1.xlsx-Truncations-Chen_et_al_2020_human
Genes (17): B3GALNT1, B3GNT4, CLN5, CYB5R3, DHODH, FRMD5, HS3ST3B1, KLHDC7A, LYPD6B, MUC3A, PCMT1, SIT1, SPAST, ST8SIA3, TMEM52, TRHDE, UST
